Paper: PMC6097044
Source: Rummagene, which extracts columns of genes from supplementary tables. Genes are given as human symbols even where the study used another organism, and not in the table's order.

Column: 12011_2017_Article_1219.nxml--Unnamed_0
Genes (5): GSTP1 HMOX1 NQO1 PRDX1 TXNRD1
